Source: Rummagene, which extracts columns of genes from supplementary tables. Genes are given as human symbols even where the study used another organism, and not in the table's order.

Genes (21): B2M, CCL4, CD74, CST3, DCD, GAPDH, GSTP1, HLA-B, HLA-C, IFI27, IFI6, IFITM1, IFITM3, KRT6B, LY6E, PSMB9, PSME1, PSME2, STAT1, TMSB10, VIM
Column: media-8.pdf-0-Keratinocyte_signature

Genes (15): ACP5, CD27, DCD, GALNT2, GBP2, GNLY, IFI6, LAG3, LIMD2, LY6E, LYST, PSMB9, RNF213, TIGIT, XAF1
Column: media-8.pdf-0-Unnamed_2

Genes (35): ACP5, AHI1, APOBEC3C, BATF, CBLB, CD27, CD38, CD59, CD70, CTLA4, DUSP4, ENTPD1, FCGR3A, GALNT2, GAPDH, GNLY, GZMB, HAVCR2, HMOX1, KLRC1, LAG3, LAYN, LSP1, LYST, MT1E, MTSS1, PHLDA1, PKM, PPM1G, PRF1, PTMS, RAB27A, SNX9, TIGIT, TNFRSF9
Column: media-9.pdf-0-Dominant_TCR_in_affected_skin

Genes (42): ACP5, ADGRG1, CBLB, CCL3, CCL4, CD27, CD63, CD8A, CTLA4, DUSP4, ENTPD1, FCGR3A, GALNT2, GAPDH, GNLY, GZMB, HAVCR2, HMOX1, IFNG, IGFLR1, ITGA4, KLRC1, KLRD1, LAG3, LAYN, LSP1, LYST, NKG7, PGAM1, PHLDA1, PKM, PRF1, PTMS, RAB27A, RHOB, S100A4, SERPINB1, SIRPG, SNX9, TIGIT, TNFRSF1B, TNFRSF9
Column: media-9.pdf-0-Unnamed_2

Paper: PMC10888802
